Paper: PMC10303801
Gene lists read by software from the paper's tables and supplementary files (Rummagene). Names were converted to human gene symbols, whatever the organism studied; row order is not kept.

Column: Table2.XLSX-Sheet1-Unnamed_1
Caption: Click here for additional data file
Genes (853): A2M ABCA12 ABCA3 ABCC2 ABCD1 ACADM ACE ACE2 ACKR5 ACLY ACOD1 ACP1 ACR ACSM6 ACTA1 ACTC1 ACTG2 ADA ADAM10 ADAM17 ADAMTS13 ADAMTSL1 ADAR ADIPOQ ADM ADM2 ADORA1 ADORA2A ADORA2B ADRB1 ADRB2 AGER AGPAT1 AGTR1 AHSG AIM2 AIRE AK2 AK8 AKIRIN1 AKR1B1 AKT1 ALB ALG1 ALG12 ALG2 ALOX12B ALOX5 ALOXE3 ALPL AMH ANGPT1 ANGPT2 ANO1 ANXA5 AOC1 AP4E1 APC APLN APOA1 APOB APOC1 APOC3 APOE APOH APOL1 APOM APP AQP1 AQP2 AQP4 AQP5 ARPC1B ASGR1 ASGR2 ATF3 ATG16L1 ATG5 ATP5F1A ATP7A ATRIP AVP AVPR1A AVPR2 AZGP1 AZU1 BAK1 BAX BCKDK BCL2 BCL2L1 BCL2L11 BDKRB2 BDNF BGLAP BID BIRC5 BLNK BMAL1 BMP15 BMP6 BPI BRD4 BTD BTK BTLA C1D C1S C2 C2orf69 C3 C4A C4B C5 C5AR1 C5AR2 C9 CALCA CALCRL CAMP CARD11 CARD14 CASP1 CASP12 CASP3 CASP4 CASP8 CAT CBLB CBS CCHCR1 CCL11 CCL2 CCL20 CCL3 CCL4 CCL5 CCR5 CCR6 CD109 CD14 CD163 CD177 CD19 CD24 CD244 CD27 CD274 CD36 CD3D CD4 CD40 CD40LG CD44 CD59 CD63 CD69 CD79A CD79B CD80 CD86 CD8A CDH5 CDKN3 CEACAM1 CERS3 CETP CFB CFD CFH CFI CFLAR CFP CHD7 CHGA CHI3L1 CHIT1 CHRNA7 CIITA CIRBP CISH CLC CLDN2 CLMP CLOCK COG4 COG7 CORT COX8A CP CPB2 CPS1 CPT1A CR1 CRBN CRP CRYAA CS CSF1 CSF2 CSF3 CSN1S1 CSRP1 CST3 CTCF CTH CTLA4 CTNNB1 CTSG CTSL CX3CR1 CXCL1 CXCL10 CXCL12 CXCL13 CXCL2 CXCL5 CXCL6 CXCL8 CXCL9 CXCR1 CXCR2 CXCR3 CXCR4 CYBA CYBB CYBC1 CYCS CYP11B1 CYP1A1 CYP1A2 CYP2B6 CYP2C19 CYP2C9 CYP2D6 CYP2E1 CYP3A4 CYP4F22 DCLRE1C DDIT4 DEFA1 DEFA3 DEFB1 DEFB4A DES DIABLO DIAPH2 DIRAS3 DKC1 DLL1 DNAJC21 DOP1A DPP4 DSG1 DUSP1 DUSP22 ECE1 EDIL3 EDN1 EDN3 EDNRA EDNRB EFL1 EGF EGR1 ELANE ELAVL1 ELOF1 ENG ENO2 ENPP3 ENTPD1 EPO ERBB2 ERBB3 ESM1 ESR2 EZH2 F10 F2 F2R F2RL1 F3 F5 F9 FABP1 FABP2 FABP3 FABP4 FAH FAM124B FAS FASLG FBXO32 FCER1G FCGR1A FCGR2A FCGR3A FCGR3B FCN2 FEN1 FER FERMT3 FGA FGB FGF2 FGF23 FGL2 FLG FLNA FLT1 FN1 FNDC5 FOXN1 FOXO1 FOXO3 FOXP3 FPR1 FURIN FUT2 G6PC3 G6PD GALE GALK1 GALK2 GALM GALT GAS6 GBA1 GC GDF15 GDF2 GDF9 GDNF GFAP GFI1 GGT1 GH1 GHR GHRL GJA1 GJB2 GJB6 GLRA1 GLS GLUL GP1BA GP6 GP9 GPT GPX3 GRK2 GRK5 GRN GRP GRPR GSDMD GSN GZMA GZMB H2AC18 H3C1 HAVCR2 HBB HBEGF HBG2 HDAC5 HDAC6 HGF HGSNAT HIF1A HLA-A HLA-B HLA-DQB1 HLA-DRA HLA-DRB1 HLA-G HLCS HMGB1 HMGCS2 HMOX1 HMOX2 HP HPSE HRG HSP90AA1 HSPA12B HSPA1A HSPA1B HSPA1L HSPA2 HSPA4 HSPA5 HSPA8 HSPA9 HSPB1 HSPD1 HSPG2 HYOU1 ICAM1 ICOSLG IDH1 IDO1 IFNA1 IFNA2 IFNAR1 IFNB1 IFNG IGF1 IGFBP1 IGFBP3 IGHMBP2 IGLL1 IKBKG IKZF1 IL10 IL10RA IL11 IL12A IL12B IL12RB1 IL13 IL15 IL17A IL18 IL18R1 IL1A IL1B IL1R1 IL1R2 IL1RAPL2 IL1RN IL2 IL21 IL22 IL27 IL2RA IL2RB IL2RG IL3 IL31 IL32 IL33 IL33R IL37 IL4 IL4R IL5 IL6 IL6R IL7 IL7R INS INSR IRAK1 IRAK3 IRAK4 IRF3 IRGM ISG15 ITGA4 ITGAL ITGAM ITGAX ITGB1 ITGB2 ITGB4 JAK1 JAK2 JAK3 JUN JUP KDM6B KIT KITLG KLK7 KNG1 KRAS KRT1 KRT10 KRT14 KRT5 LACTB LAMA3 LAMB3 LAMC2 LBP LCN2 LCP2 LCT LEP LEPR LGALS3 LGALS7 LGALS7B LIF LIG4 LIPN LMAN1 LMOD1 LRBA LRRC8A LST1 LTA LTF LY96 LYN LYZ MAL MAN2B1 MAP2K3 MAP3K7 MAPK1 MAPK14 MAPK3 MAPK8 MARCO MASP2 MB MBL2 MC1R MCL1 MDM2 MEFV MFHAS1 MIF MKNK1 MLH1 MMACHC MMP1 MMP10 MMP16 MMP2 MMP8 MMP9 MMUT MNX1 MORN2 MPO MRTFA MSN MT-CO1 MT-ND1 MTHFR MTOR MUC5AC MVK MYC MYD88 MYH11 MYLK NAGLU NAMPT NASP NAXE NCF1 NCF2 NCF4 NEU1 NFE2L2 NFKB1 NFKB2 NFKBIL1 NHEJ1 NIPAL4 NKX2-5 NKX2-6 NLRP3 NLRX1 NOD2 NOS1 NOS2 NOS3 NOTCH4 NPC2 NPPA NPPB NPY NR3C1 NRG1 NRTN NT5E NTN1 NTS OCLN ODC1 OLFM4 OSM OTC P2RX7 P2RY12 PADI4 PAFAH1B1 PAH PARK7 PARP1 PAX5 PCSK5 PCSK9 PDCD1 PDCD1LG2 PDE4A PDE4B PDE7A PDGFB PDGFRB PDP1 PECAM1 PF4 PGF PGM1 PGM3 PI3 PICK1 PIK3C2A PIK3R1 PINK1 PKP1 PLA2G2A PLA2G6 PLA2G7 PLAT PLAU PLAUR PLCG2 PLEC PLEK PLG PLK1 PLTP PMM2 PNOC PNP PNPLA1 PNPLA2 POMC PON1 PPARA PPARG PPIG PRF1 PRKCA PRKCI PRL PRNP PROC PROCR PROS1 PROZ PRSS1 PRTN3 PTAFR PTEN PTGDR2 PTGER4 PTGS2 PTK2B PTMA PTPN11 PTPRC PTX3 PYCARD RAC2 RAG1 RAG2 RALGAPA1 RAMP2 RAMP3 RAP1A RBMS1 REG1A RET RETN RIGI RIPK3 RNF13 RPL4 RPL9 RPS27A RPS6KB1 RPSA S100A12 S100A8 S100A9 S100B S1PR1 S1PR3 SAA1 SAMD9 SBDS SDC1 SDF4 SDR9C7 SELE SELENOP SELL SELP SEMA3C SEMA3D SERAC1 SERPINA1 SERPINA3 SERPINA4 SERPINA6 SERPINA7 SERPINB2 SERPINC1 SERPINE1 SERPINF1 SERPINF2 SERPING1 SFTPB SFTPC SFTPD SGSH SIRT1 SIRT6 SLC10A1 SLC11A1 SLC12A2 SLC17A5 SLC25A13 SLC27A4 SLC2A2 SLC2A4 SLC5A3 SLC6A8 SLIT2 SMAD3 SMAD4 SMARCD2 SMO SMPD1 SOCS1 SOCS3 SOCS6 SOD1 SOD2 SORBS2 SOX10 SPHK1 SPINK5 SPN SPOCK1 SPP1 SRC SREBF1 SRP19 SRP54 SRPRA ST3GAL4 STAP2 STAR STARD3NL STAT1 STAT3 STAT5A STIM1 STK4 SUCLG2 SULT1A3 SULT2B1 SYCE1 SYK TAB2 TAB3 TAFAZZIN TBCE TBX1 TBX21 TCF3 TCN2 TEK TF TFAM TFF3 TFPI TFRC TGFB1 TGFBI TGFBR2 TGM1 THBD THBS1 THPO TICAM1 TIMP1 TIMP2 TIRAP TJP1 TLR1 TLR10 TLR2 TLR3 TLR4 TLR5 TLR6 TLR8 TLR9 TMPO TMPRSS15 TMSB4X TNF TNFRSF11B TNFRSF13B TNFRSF18 TNFRSF1A TNFRSF1B TNFRSF6B TNFSF10 TNFSF13B TNFSF14 TNFSF4 TNNI3 TOLLIP TOP2A TP53 TPMT TPO TRAF1 TRAF6 TRB TREM1 TREM2 TREML1 TREX1 TRPM7 TSLP TTR TUG1 TXN TYROBP UAP1 UCP2 UGDH UGP2 UGT1A1 VCAM1 VDR VEGFA VIP VKORC1 VOPP1 VPS33A VWF WAS WIPF1 WNT5A XDH XIAP XK YARS1 ZBTB7C

Column: Table1.XLSX-Sheet1-Table_S1_Potential_targets_of_sinomenine
Caption: Click here for additional data file
Genes (128): ACBD6 ACKR3 ADORA1 ANXA6 AR BDKRB2 BIRC2 BTRC CA1 CA2 CA9 CCNE1 CD38 CDK2 CHEK1 CHRM4 CHRM5 CREB1 CRYAB CSDE1 CSNK2A1 CSNK2A2 CXCL8 CXCR1 DPP9 DR1 DRD2 DRD3 DRD4 ECE1 EPHA3 ERBB2 ESR1 F13A1 FAP FOS GALK1 GALM GAN HBB HCK HDAC6 HRH1 HRH4 HTR1F HTR3A HTR6 IFNG IL18 IL1B IL6 JAK1 JAK2 JAK3 KCNA5 KDM1A KEAP1 KIT LTA4H MAGI2 MAOA MAOB MAPK8 MCHR1 MEF2A MELK MMP9 MPO NDC80 NFAT5 NFATC1 NFE2L2 NFKB1 NLRP1 NMT1 NOS1 NR3C1 NUDT9 NUF2 OPRD1 OPRK1 OPRM1 OSCAR PARP2 PAX6 PBK PDE10A PDK2 PGR PIM1 PIM2 PIM3 PLCB2 PRKCH PRKCQ PRMT1 PRMT6 PRMT8 PRPS1 PTGS2 RAC1 ROCK1 ROCK2 RXRA SATB2 SIGMAR1 SKI SKP1 SLC25A6 SNX9 SPC24 SPC25 STAT3 STRBP TASP1 TBP THTPA TIMM10 TIMM9 TNF TP53 TP73 UAP1 UEVLD VEGFA VPS4B VWF XIAP
